Paper: PMC10713908
Source: Rummagene, which extracts columns of genes from supplementary tables. Genes are given as human symbols even where the study used another organism, and not in the table's order.

Column: 12079_2023_Article_782.nxml--Target_gene
Caption: (Thermo Fisher Scientific). The primers used for the qPCR analysis are described in Table **2**  Primers for real-time PCRGapdhASAcanCol2a1Col10a1GAPDHSOX9ACANCOL2A1COL10A1CCN2
Genes (6): CCN2 ACAN SOX9 COL10A1 GAPDH COL2A1
